Source: Rummagene, which extracts columns of genes from supplementary tables. Genes are given as human symbols even where the study used another organism, and not in the table's order.

Genes (15): RAD51B, BRCA1, XRCC3, RAD54B, RAD51, XRCC2, MRE11, RAD54L, GEN1, EME2, RAD50, DMC1, RAD51D, MUS81, RAD52
Column: 41598_2018_36124_MOESM4_ESM.xlsx-HR-GeneName
Caption: Pv.07646 was significantly upregulated in R**3**  Supplementary Data 3

Genes (9): PMS1, MSH2, MSH5, MLH3, MSH6, MSH4, MLH1, PMS2, MSH3
Column: 41598_2018_36124_MOESM4_ESM.xlsx-MMR-GeneName
Caption: Pv.07646 was significantly upregulated in R**3**  Supplementary Data 3

Genes (9): RPA2, RPA1, XPA, RAD23B, XPC, RAD23A, CETN2, DDB1, RPA3
Column: 41598_2018_36124_MOESM4_ESM.xlsx-NER-GeneName
Caption: Pv.07646 was significantly upregulated in R**3**  Supplementary Data 3

Genes (9): GTF2H3, GTF2H2, ERCC1, CCNH, CDK7, GTF2H1, MNAT1, GTF2H4, LIG1
Column: 41598_2018_36124_MOESM4_ESM.xlsx-NER_TFIIH-GeneName
Caption: Pv.07646 was significantly upregulated in R**3**  Supplementary Data 3

Genes (10): LIG4, CCNH, RAD51B, XRCC3, RAD50, GTF2H4, XPA, GTF2H2, DMC1, RAD51
Column: 41598_2018_Article_36124.nxml--Gene_Name
Caption: recombination (HR), nucleotide excision repair (NER), mismatch excision repair (MMR), and non-homologous end joining (NHEJ)**2**  Differentially expressed genes with sequence similarity to the genes associated with homologous recombination, nucleotide excision repair, and non-homologous end joining (BLASTX E-value < 1.0E15)PretreatmentHomologous RecombinationRAD51BRAD50RAD51XRCC3DMC1Nucleotide Excision RepairXPAERCC3(XPB)GTF2H4GTF2H2CCNHNon-Homologous End JoiningXRCC6(Ku70)XRCC5(Ku80)LIG4

Paper: PMC6298976
